Gene lists read by software from the paper's tables and supplementary files (Rummagene). Names were converted to human gene symbols, whatever the organism studied; row order is not kept.

Genes (34): BATF2 BST2 CASP8 CCRL2 CD47 CMPK2 CXCL10 CXCL11 DDX60 DHX58 GBP2 GBP4 HERC6 IFI44 IFIT2 IFIT3 IL15 IL7 IRF2 IRF7 ISG15 ISG20 LAMP3 LPAR6 MX1 PSMB8 RSAD2 SP110 STAT2 TDRD7 TRIM26 TRIM5 TXNIP USP18
Column: 41467_2025_60293_MOESM6_ESM.xlsx-Fig_3A-Unnamed_1

Genes (34): APOL6 ARL4A BATF2 CASP7 CCL5 CD274 CD40 CMPK2 CXCL10 CXCL11 CXCL9 DDX60 FGL2 GBP4 GBP6 GPR18 HERC6 IFI44 IFIT1 IFIT3 IL15 IRF2 IRF7 ISG15 JAK2 LATS2 RIPK1 RSAD2 SLAMF7 STAT2 STAT4 TNFSF10 TRIM26 USP18
Column: 41467_2025_60293_MOESM6_ESM.xlsx-Fig_3A-Unnamed_9

Genes (34): BST2 CCL17 CCL22 CCL5 CCRL2 CD40 CD69 CXCL10 CXCL11 CXCL9 CXCR6 CYBB IL10 IL10RA IL15 IL18 IL1A IL1B IL2RB IL7R IRF1 IRF7 LCK MYC NLRP3 OSMR PCDH7 PTAFR RTP4 SEMA4D SLAMF1 SLC28A2 SLC4A4 TNFSF10
Column: 41467_2025_60293_MOESM6_ESM.xlsx-Fig_3A-Unnamed_17

Genes (14): B2M CD40 CD69 CD80 CD86 CD8A CXCL10 CXCL9 GZMA GZMB PRF1 TAP1 TAP2 TBX21
Column: 41467_2025_60293_MOESM6_ESM.xlsx-Fig_3B-Unnamed_1

Genes (10): BUB1 BUB1B CCNB2 CCNE1 CDC25C CDK2 MCM2 MCM4 MCM6 MKI67
Column: 41467_2025_60293_MOESM6_ESM.xlsx-Fig_3C-Unnamed_2

Paper: PMC12134272
